Gene lists read by software from the paper's tables and supplementary files (Rummagene). Names were converted to human gene symbols, whatever the organism studied; row order is not kept.

Genes (44): BIRC3 TNFRSF21 MAPK9 CASP2 FADD MAP3K5 TNFRSF10B DAXX CASP9 CHUK IKBKG CASP8 TNFRSF6B ACTA1 BIRC2 TNFRSF10A RELA NFKBIA BCL2 TNF NGFR TNFRSF10C TNFRSF25 TNFRSF1A APAF1 TNFRSF10D NFKB2 CFLAR BID FASLG CASP3 TP53 NFKB1 CASP7 MAPK8 ACTB FAS IKBKB PARP1 NGF BAX TRAF2 TNFSF10 DIABLO
Column: MI2016-8290562.nxml--Target_genes

Paper: PMC4781997
